Paper: PMC10716517
Source: Rummagene, which extracts columns of genes from supplementary tables. Genes are given as human symbols even where the study used another organism, and not in the table's order.

Column: 41598_2023_49340_MOESM1_ESM.docx-0-Supplementary_Table_1_COVID-19-related_risk_variants_1
Caption: Supplementary Tables
Genes (15): ABO, DOCK2, PLEKHA4, FOXP4, DPP9, SLC6A20, OAS1, IFNAR2, KANSL1, TMEM65, LZTFL1, TAC4, APOE, PEDS1-UBE2V1, TMPRSS2

Column: 41598_2023_Article_49340.nxml--Gene
Caption: Table **4**  Association of COVID-19 risk variants with rapid deterioration in CXR findingsP valueDOCK2FOXP4TMEM65TMEM189-UBE2V1ABOTAC4DPP9IFNAR2IFITIM3APOETMPRSS2SLC6A20OAS1PLEKHA4
Genes (14): TAC4, DOCK2, FOXP4, PEDS1-UBE2V1, ABO, OCA2, APOE, TMEM65, IFNAR2, OAS1, DPP9, SLC6A20, PLEKHA4, TMPRSS2
